Paper: PMC9554149
Gene lists read by software from the paper's tables and supplementary files (Rummagene). Names were converted to human gene symbols, whatever the organism studied; row order is not kept.

Column: Table_2.xlsx-All_DEGs-Table_S2A_DEGs_between_BMP_and_NBMP_samples
Caption: Click here for additional data file
Genes (423): A4GNT, ABCA8, ABCB1, ABCB4, ABCC6, ACADL, ACE2, ACER2, ACMSD, ADCY8, ADCYAP1, ADGRD1, ADGRF1, AGRP, AHSG, AKR1C2, ALDH1A2, ALDH1L1, ALKAL2, AMHR2, AMTN, ANGPTL1, ANGPTL8, ANKDD1B, ANKRD2, ANXA10, APOBEC2, APOC2, AQP3, AQP8, ASB2, ASB4, ASB5, ASGR1, ASGR2, ASPN, ASTN1, ASTN2, ATCAY, ATP10B, ATP2B2, ATP2B3, B3GNT6, BCAN, BCO2, BHMT, BMP3, BNC1, BTBD16, BTNL8, C11orf16, C11orf87, C6orf58, C7, CACNA1G, CALB1, CALCA, CALML3, CALN1, CALY, CAPNS2, CASQ1, CASQ2, CD177, CDH18, CDH23, CDH4, CDH8, CDX1, CEL, CELA2B, CERS3, CFTR, CHST4, CIMIP2B, CKM, CKMT2, CLCA2, CLCA4, CLDN10, CLDN15, CLDN18, CLDN2, CLVS2, CMKLR2, CMTM5, CNN1, CNTN6, CPA1, CPA2, CPB1, CREG2, CRTAC1, CSTA, CTRC, CTSE, CUX2, CYP11A1, CYP17A1, CYP1A1, CYP21A2, CYP2A6, CYP3A4, CYP3A7, CYP4B1, CYP4F22, CYP4F8, DACH2, DCT, DDIT4L, DHRS2, DIO1, DLK1, DLL3, DMBT1, DPEP1, EFCC1, ELFN2, ENPP6, EPHX3, EPYC, ERVH48-1, FADS6, FAM131B, FAM178B, FAM3D, FAM43B, FAT2, FAT3, FATE1, FCRLA, FER1L6, FGFBP1, FGG, FGL1, FMO3, FOXD3, FOXE1, FOXN1, FRRS1L, FXYD2, GABBR2, GAD2, GALNT17, GALNT9, GBP6, GDPD2, GJB6, GLP2R, GNG2, GP2, GPA33, GPR15LG, GPR78, GRID1, GRIN2A, GSG1L, GSTA1, GSTA2, GTSF1, GUCY2C, HEPHL1, HES5, HHATL, HHIP, HHLA2, HMCN2, HOGA1, HSPB6, HYAL1, ID1, IGFALS, IL36G, INHA, INSC, IQSEC3, ITIH2, ITIH5, ITLN1, IVL, IYD, KCNJ16, KCNK3, KCNQ1, KCNQ2, KCTD8, KERA, KLK1, KLK3, KRT1, KRT13, KRT20, KRTDAP, LGI3, LHFPL4, LMOD1, LPA, LRRC19, LRRC38, LUZP2, LYVE1, MAB21L2, MAGEL2, MAMSTR, MAP3K15, MCF2, MEP1A, MGARP, MLIP, MMP10, MMP24, MOGAT3, MPZ, MSMB, MSMO1, MT1A, MT3, MUC2, MUC5AC, MUCL3, MYBPC1, MYH11, MYH7, MYL4, MYLK, MYOCD, MYOM3, NAP1L3, NDN, NEFM, NETO1, NHERF4, NKX6-3, NMRK2, NNAT, NOX1, NPTX2, NR0B1, NR1I2, NRK, NUDT10, NXF3, ODAM, OGN, OLFM4, OPRD1, ORM2, PADI1, PADI3, PAPPA2, PAX8, PCDH8, PCP4L1, PCSK5, PDE3A, PDGFD, PDIA2, PDK4, PEBP4, PEG3, PGC, PGLYRP3, PGLYRP4, PHACTR1, PI3, PIGR, PKHD1, PKIA, PKP1, PLA2G1B, PLA2G2F, PLCXD3, PLN, PLP1, PLPPR1, PM20D1, PNLDC1, PNLIPRP2, PNMA8B, POLR2F, POU3F2, POU4F1, PPP1R12B, PRAP1, PRRG3, PRSS1, PRSS2, PSCA, PTGIS, PTPRN, PVALB, PYGM, RAB3C, RARRES2, RASL12, RBFOX1, RDH16, RGN, RGS22, RNF112, ROPN1B, RUNDC3B, S100A2, SACK1C, SCG2, SCG3, SCG5, SCN2B, SCTR, SEC14L6, SERHL2, SERPINA4, SERPINA5, SERPINB13, SERPINB3, SERPINB4, SERPINB7, SERPINC1, SERPINE2, SERTM2, SEZ6L, SFRP5, SFTPA2, SFTPB, SGCA, SHC4, SHOC1, SLC10A1, SLC14A1, SLC22A1, SLC26A3, SLC28A2, SLC2A14, SLC2A2, SLC2A4, SLC30A10, SLC30A2, SLC30A8, SLC38A4, SLC39A2, SLC39A5, SLC47A1, SLC5A5, SLC5A6, SLC5A8, SLC6A19, SLC7A14, SLC8A3, SLCO4C1, SMIM10L2A, SMIM10L2B, SMIM24, SNCG, SNTG1, SNX31, SPINK13, SPINK4, SPINK5, SPRR1A, SPRR2F, SPRY4, SRD5A2, SRL, SRRM3, SRRM4, SST, SSTR3, SSUH2, ST8SIA3, ST8SIA5, STAR, SULT1E1, SULT2A1, SV2B, SV2C, SVOP, SYNPO2, SYP, TAFA4, TBX3, TCAP, TCEAL5, TCEAL7, TCERG1L, TDRD9, TENM2, TFF2, TG, TM4SF20, TM4SF4, TMEM130, TMEM132B, TMEM132E, TMPRSS11A, TMPRSS11E, TNNC2, TNNI2, TNNT3, TNXB, TP63, TPH1, TRHDE, TTR, TUBB4A, UGT1A10, UGT2A3, UGT2B4, UPK1A, UPK2, UPK3A, USP6, VAT1L, VIP, VSIG1, VSIG2, VWA5B1, VWC2, WFDC5, WFIKKN2, WSCD2, ZCCHC12, ZDHHC19, ZNF365

Column: Table_2.xlsx-All_DEGs-Unnamed_7
Caption: Click here for additional data file
Genes (418): A4GNT, ABCA8, ABCB1, ABCB4, ABCC6, ACADL, ACE2, ACER2, ACMSD, ADCY8, ADCYAP1, ADGRD1, ADGRF1, AGRP, AHSG, AKR1C2, ALDH1A2, ALDH1L1, ALKAL2, AMHR2, AMTN, ANGPTL1, ANGPTL8, ANKDD1B, ANKRD2, ANXA10, APOBEC2, APOC2, AQP3, AQP8, ASB2, ASB4, ASB5, ASGR1, ASGR2, ASPN, ASTN1, ASTN2, ATCAY, ATP10B, ATP2B2, ATP2B3, B3GNT6, BCAN, BCO2, BHMT, BMP3, BNC1, BTBD16, BTNL8, C11orf16, C11orf87, C6orf58, C7, CACNA1G, CALB1, CALCA, CALML3, CALN1, CALY, CAPNS2, CASQ1, CASQ2, CD177, CDH18, CDH23, CDH4, CDH8, CDX1, CEL, CELA2B, CERS3, CFTR, CHST4, CIMIP2B, CKM, CKMT2, CLCA2, CLCA4, CLDN10, CLDN15, CLDN18, CLDN2, CLVS2, CMKLR2, CMTM5, CNN1, CNTN6, CPA1, CPA2, CPB1, CREG2, CRTAC1, CSTA, CTRC, CTSE, CUX2, CYP11A1, CYP17A1, CYP1A1, CYP21A2, CYP2A6, CYP3A4, CYP3A7, CYP4B1, CYP4F22, CYP4F8, DACH2, DCT, DDIT4L, DHRS2, DIO1, DLK1, DLL3, DMBT1, DPEP1, EFCC1, ELFN2, ENPP6, EPHX3, EPYC, ERVH48-1, FADS6, FAM131B, FAM178B, FAM3D, FAM43B, FAT2, FAT3, FATE1, FCRLA, FER1L6, FGFBP1, FGG, FGL1, FMO3, FOXD3, FOXE1, FOXN1, FRRS1L, FXYD2, GABBR2, GAD2, GALNT17, GALNT9, GBP6, GDPD2, GJB6, GLP2R, GNG2, GP2, GPA33, GPR15LG, GPR78, GRID1, GRIN2A, GSG1L, GSTA1, GSTA2, GTSF1, GUCY2C, HEPHL1, HES5, HHATL, HHIP, HHLA2, HMCN2, HOGA1, HSPB6, HYAL1, IGFALS, IL36G, INHA, INSC, IQSEC3, ITIH2, ITIH5, ITLN1, IVL, IYD, KCNJ16, KCNK3, KCNQ1, KCNQ2, KCTD8, KERA, KLK1, KLK3, KRT1, KRT13, KRT20, KRTDAP, LGI3, LHFPL4, LMOD1, LPA, LRRC19, LRRC38, LUZP2, LYVE1, MAB21L2, MAGEL2, MAMSTR, MAP3K15, MCF2, MEP1A, MGARP, MLIP, MMP10, MMP24, MOGAT3, MPZ, MSMB, MSMO1, MT1A, MT3, MUC2, MUC5AC, MUCL3, MYBPC1, MYH11, MYH7, MYL4, MYLK, MYOCD, MYOM3, NAP1L3, NDN, NEFM, NETO1, NHERF4, NKX6-3, NMRK2, NNAT, NOX1, NPTX2, NR0B1, NR1I2, NRK, NUDT10, NXF3, ODAM, OGN, OLFM4, OPRD1, ORM2, PADI1, PADI3, PAPPA2, PAX8, PCDH8, PCP4L1, PCSK5, PDE3A, PDGFD, PDIA2, PDK4, PEBP4, PEG3, PGC, PGLYRP3, PGLYRP4, PHACTR1, PI3, PIGR, PKHD1, PKIA, PKP1, PLA2G1B, PLA2G2F, PLCXD3, PLN, PLP1, PM20D1, PNLDC1, PNLIPRP2, PNMA8B, POLR2F, POU3F2, POU4F1, PPP1R12B, PRAP1, PRRG3, PRSS1, PSCA, PTGIS, PTPRN, PVALB, PYGM, RAB3C, RARRES2, RASL12, RBFOX1, RDH16, RGN, RGS22, RNF112, ROPN1B, RUNDC3B, S100A2, SACK1C, SCG2, SCG3, SCG5, SCN2B, SCTR, SEC14L6, SERHL2, SERPINA4, SERPINA5, SERPINB13, SERPINB3, SERPINB4, SERPINB7, SERPINC1, SERPINE2, SERTM2, SEZ6L, SFRP5, SFTPA2, SFTPB, SGCA, SHC4, SHOC1, SLC10A1, SLC14A1, SLC22A1, SLC26A3, SLC28A2, SLC2A14, SLC2A2, SLC2A4, SLC30A10, SLC30A2, SLC30A8, SLC38A4, SLC39A2, SLC39A5, SLC47A1, SLC5A5, SLC5A6, SLC5A8, SLC6A19, SLC7A14, SLC8A3, SLCO4C1, SMIM24, SNCG, SNTG1, SNX31, SPINK13, SPINK4, SPINK5, SPRR1A, SPRR2F, SPRY4, SRD5A2, SRL, SRRM3, SRRM4, SST, SSTR3, SSUH2, ST8SIA3, ST8SIA5, STAR, SULT1E1, SULT2A1, SV2B, SV2C, SVOP, SYNPO2, SYP, TAFA4, TBX3, TCAP, TCEAL5, TCEAL7, TCERG1L, TDRD9, TENM2, TFF2, TG, TM4SF20, TM4SF4, TMEM130, TMEM132B, TMEM132E, TMPRSS11A, TMPRSS11E, TNNC2, TNNI2, TNNT3, TNXB, TP63, TPH1, TRHDE, TTR, TUBB4A, UGT1A10, UGT2A3, UGT2B4, UPK1A, UPK2, UPK3A, USP6, VAT1L, VIP, VSIG1, VSIG2, VWA5B1, VWC2, WFDC5, WFIKKN2, WSCD2, ZCCHC12, ZDHHC19, ZNF365

Column: Table_2.xlsx-Transmembrance_protein-Table_S2B_Transmembrane_protein_DEGs_of_BMP_and_NBMP_samples
Caption: Click here for additional data file
Genes (100): ABCB1, ABCB4, ABCC6, ACE2, ADGRD1, ADGRF1, AMHR2, AQP3, AQP8, ASGR1, ASGR2, ASTN1, ATP2B2, ATP2B3, BTNL8, C11orf87, CACNA1G, CALN1, CALY, CDH18, CDH23, CDH4, CDH8, CLCA2, CLDN10, CLDN15, CLDN18, CLDN2, CMKLR2, DLK1, DLL3, ELFN2, FAT2, FAT3, FER1L6, GABBR2, GDPD2, GJB6, GLP2R, GPA33, GPR78, GRID1, GRIN2A, GSG1L, GUCY2C, HEPHL1, IYD, KCNJ16, KCNQ1, KCNQ2, LRRC19, LYVE1, MEP1A, MMP24, MPZ, MUCL3, NETO1, NOX1, OPRD1, PCDH8, PCSK5, PIGR, PKHD1, PLP1, PRRG3, SCN2B, SCTR, SEZ6L, SGCA, SLC22A1, SLC26A3, SLC2A14, SLC2A2, SLC2A4, SLC30A10, SLC30A8, SLC38A4, SLC39A2, SLC39A5, SLC47A1, SLC5A5, SLC5A8, SLC6A19, SLC8A3, SLCO4C1, SSTR3, SV2B, SV2C, TENM2, TM4SF4, TMEM130, TMEM132B, TMEM132E, TMPRSS11A, TMPRSS11E, TRHDE, UGT2A3, UPK1A, VSIG1, VSIG2

Column: Table_2.xlsx-Transmembrance_protein-Unnamed_1
Caption: Click here for additional data file
Genes (101): ABCB1, ABCB4, ABCC6, ACE2, ADGRD1, ADGRF1, AMHR2, AQP3, AQP8, ASGR1, ASGR2, ASTN1, ATP2B2, ATP2B3, BTNL8, C11orf87, CACNA1G, CALN1, CALY, CDH18, CDH23, CDH4, CDH8, CLCA2, CLDN10, CLDN15, CLDN18, CLDN2, CMKLR2, DLK1, DLL3, ELFN2, FAT2, FAT3, FER1L6, GABBR2, GDPD2, GJB6, GLP2R, GPA33, GPR78, GRID1, GRIN2A, GSG1L, GUCY2C, HEPHL1, ID1, IYD, KCNJ16, KCNQ1, KCNQ2, LRRC19, LYVE1, MEP1A, MMP24, MPZ, MUCL3, NETO1, NOX1, OPRD1, PCDH8, PCSK5, PIGR, PKHD1, PLP1, PRRG3, SCN2B, SCTR, SEZ6L, SGCA, SLC22A1, SLC26A3, SLC2A14, SLC2A2, SLC2A4, SLC30A10, SLC30A8, SLC38A4, SLC39A2, SLC39A5, SLC47A1, SLC5A5, SLC5A8, SLC6A19, SLC8A3, SLCO4C1, SSTR3, SV2B, SV2C, TENM2, TM4SF4, TMEM130, TMEM132B, TMEM132E, TMPRSS11A, TMPRSS11E, TRHDE, UGT2A3, UPK1A, VSIG1, VSIG2

Column: Table_3.xlsx-FR_genes-Table_S3A_Marker_genes_of_FR
Caption: Click here for additional data file
Genes (63): ANAPC11, BRCA1, CDC20, CDC34, CPSF3, CPSF4, DAZAP1, ELOB, ELOC, ENO1, EXOSC1, EXOSC2, EXOSC4, EXOSC5, EXOSC7, EXOSC8, EXOSC9, LSM2, LSM4, LSM5, LSM7, MAGOH, MAGOHB, NAA38, NCBP1, NXT1, PABPN1, PNPT1, POMP, PPP1CA, PPP2R3B, PRPF19, PSMA1, PSMA2, PSMA3, PSMA4, PSMA5, PSMA6, PSMA7, PSMB1, PSMB2, PSMB3, PSMB4, PSMB5, PSMB7, PSMC1, PSMC3, PSMC4, PSMC5, PSMC6, PSMD13, PSMD14, PSMD3, PSMD4, PSMD8, PSME2, PYM1, RNF7, RNPS1, UBE2C, UBE2J2, UBE2M, UBE2S

Column: Table_3.xlsx-20_key_enzymes-1-Table_S3C_Median_of_TPM_expressions_of_20_key_enzyme_genes; Table_3.xlsx-20_key_enzymes-2-Table_S3D_Information_of_20_key_enzyme_genes
Caption: Click here for additional data file
Genes (19): ARSA, CANT1, CASK, CERK, EPHA4, EPHX2, EYA4, EZH2, FYN, GCAT, GLYATL2, MYO3A, NMNAT2, PDE11A, PDE3A, PGLS, ULK1, XDH, YARS1

Column: Table_3.xlsx-20_key_enzymes-1-Unnamed_1; Table_3.xlsx-20_key_enzymes-2-Unnamed_1
Caption: Click here for additional data file
Genes (20): ARSA, CANT1, CASK, CERK, EPHA4, EPHX2, EYA4, EZH2, FYN, GCAT, GLYATL2, ID1, MYO3A, NMNAT2, PDE11A, PDE3A, PGLS, ULK1, XDH, YARS1

Column: Table_3.xlsx-coexpressed_enzymes-Table_S3E_Enzymes_co-expressed_with_the_20_key_enzyme_genes
Caption: Click here for additional data file
Genes (27): AK2, ALKBH7, ATP5F1D, BUB1, BUB1B, CDC25C, CDC7, CDK1, CDKN3, CHEK1, CTPS1, DNMT1, F13A1, IARS1, KIT, MAP2K2, MELK, NSD2, PDE1A, PIK3CG, PLK4, RRM1, SCN7A, SUV39H1, TTK, TYMS, UBE2T

Column: Table_3.xlsx-coexpressed_enzymes-Unnamed_1
Caption: Click here for additional data file
Genes (28): AK2, ALKBH7, ATP5F1D, BUB1, BUB1B, CDC25C, CDC7, CDK1, CDKN3, CHEK1, CTPS1, DNMT1, F13A1, IARS1, ID1, KIT, MAP2K2, MELK, NSD2, PDE1A, PIK3CG, PLK4, RRM1, SCN7A, SUV39H1, TTK, TYMS, UBE2T

Column: Table_3.xlsx-coexpressed_enzymes-Unnamed_2
Caption: Click here for additional data file
Genes (5): EZH2, FYN, PDE3A, PGLS, YARS1
